Paper: PMC8270845 (part 7 of 7)
Gene lists read by software from the paper's tables and supplementary files (Rummagene). Names were converted to human gene symbols, whatever the organism studied; row order is not kept.

Column: 401_2021_2322_MOESM3_ESM.xlsx-Tab_8-Tab_8_Subset_astrocyte_marker_genes
Caption: Supplementary file3 (XLSX 1109 KB)
Genes (1020): CD38, PICALM, KCNMA1, CPE, HMBOX1, EPHA6, CSTPP1, RPS6KA5, PPP2R5E, ASPH, MBOAT2, PPP1R12B, NDRG2, RABEP1, NFIA, TOM1L2, MTSS2, CRYAB, ATP1A2, RBBP5, SLC25A13, NPAS3, RALGPS1, RAP1GDS1, DCAF10, SLC6A1, CCDC7, CLEC16A, OSGIN2, WDR7, TPCN1, KMT2E, LRRC4C, FGD6, ANAPC16, POLK, ARHGAP24, USP53, SEMA4B, MXI1, PLCH1, CEP350, SPIDR, KCNN3, DOCK4, ACSS1, ZSCAN5A, GNA14, KIF1B, MAP7, NRF1, UBR5, ZBTB20, CCDC91, GPM6B, ROBO1, NEGR1, GRIK4, MARK3, CNP, RNF13, FUT8, APC, DNAL1, MFHAS1, GSK3B, TSPAN5, TIMP3, MON2, TMEM245, GYG2, DYNC1H1, OSBPL6, ST7, MSI2, ZMAT1, C2CD3, GOLGA4, STIM1, GLUD1, WWC1, COL5A3, ZNF318, HIPK3, ACOT11, PIAS1, ESYT2, MBNL2, AK3, SECISBP2L, TNIK, DIS3L2, HSP90AA1, DIS3L, CERS6, CYFIP2, HS6ST3, GARNL3, SEMA6A, PPM1K, RPS24, ADAMTS9, RPRD2, SNX29, SMARCA2, ETNPPL, ABR, PRKD1, RAB30, LTBP1, MTUS1, CDK17, NCAM1, UBXN2A, ZNF608, MT3, FARP1, ZNF609, SCAPER, SGK1, HIP1, KIF13A, IQCK, SYTL4, DPP8, RYR3, ZKSCAN1, GPI, TJP1, AUTS2, CSGALNACT1, TECPR2, WWOX, ATXN10, NT5C2, ADD1, ZMYM2, DDX17, CHD9, GNAQ, ZHX3, FBXL17, NF1, KANK1, TRPS1, USP33, PPP1R12A, BICRAL, GABBR1, SLC16A9, CCNY, NRG3, SPOCK1, EEF1A1, AGT, MAT2A, TAF3, CDC14A, IGSF11, NR6A1, PNISR, ARMH1, NFIB, TAOK3, PHACTR4, KATNBL1, RDX, PPP1R3C, CTNNA2, SPOP, SPIN1, ZZEF1, EIF4G3, PCDH15, MCCC1, SIK2, CAPN2, PKD1L2, CEP128, SMAD1, BNC2, PDE4B, AOPEP, RANBP3L, RPS28, ETFA, UTY, PTGDS, TMEM144, NMT1, CDKAL1, FBLIM1, DPYSL3, FNBP1, AKAP6, SLC38A1, ANKRD12, DDX5, ASAH1, NEK1, RALGAPA1, UBE4B, OPHN1, CPAMD8, NKAIN2, PDE7B, RTN4, FBXL2, IL1RAPL2, BABAM2, ARB2A, ELN, SENP6, ERBB4, L3MBTL4, ADK, DCUN1D4, TTC7A, PDE3A, TOB1, SRPK2, ITFG1, EXT1, TSTD3P, FHOD3, FTH1, FGFR2, PSME4, ACACA, TENM2, PIP5K1A, GIGYF2, ANKRD26, LRRFIP2, RIPOR2, DYM, BAZ2B, CCND3, POU2F1, RABGAP1, SOX9, KCNN2, MBP, ATRX, LMO3, SMOC1, SYNRG, YWHAE, GSTK1, AFF4, RBMS3, ENOX1, SIPA1L1, DPP6, TRIM33, HDAC8, EHMT1, PAN3, DNM3, GAB1, BRINP1, TBCK, RNPC3, ATP13A4, DLG2, TMEM232, CBR4, CLIP2, USP34, FRMD5, ACYP2, DPP9, PFKFB2, MDM4, ABI3BP, PBX1, RPL41, LRP6, MT-ND4, NCKAP5, DPF3, OFD1, USP22, MEGF9, TMEM165, ZFP36L2, CELF2, TCF7L1, KCND2, ZNF397, CDC42EP4, KMT2C, HSPA1A, FAR1, VTI1A, TULP3, KAT2B, DIPK1A, RFX3, ARHGAP26, ATF7, ANKFN1, SRSF5, SYT11, HEPACAM, FCHSD2, RNF220, ARNT2, ZC3H12C, ARSG, UBE2D2, PPFIA2, NAALADL2, ARHGEF4, HECTD1, ZFP36L1, SETD2, NAPB, DLG1, VPS35L, APCDD1, XRN1, PEX5L, DOCK1, APOE, PLEKHA7, MAN2A1, PPP6R2, WASF2, CREBRF, GNB1, SOS2, CCDC88A, UVRAG, P4HA1, SPAG16, UBR2, NCKAP1, XPNPEP3, CDC42BPA, B3GAT2, MCC, SOX2, HSDL2, JUN, CNKSR2, NBEA, ANK3, SLC14A1, SGK3, RSRP1, CCNI, MSRA, TP53, TTYH1, NCOA1, ZC2HC1A, SUMF1, MAGI3, MMD2, FAM222B, EDIL3, SORCS3, MAP2K5, MT-CO2, TENT2, IDH2, RORB, NEBL, RGL1, MAPK1, RAD9A, COL21A1, NIN, ITGB8, CDH20, STXBP5L, PAQR8, CST3, ANKIB1, NOVA1, GPATCH8, PON2, SLTM, ABI1, TANC2, PLPP3, FAM168A, PRTG, PATJ, ARID1A, CDH2, ARHGEF26, NIPSNAP2, ARHGEF10L, ZNF638, ADGRL3, STON2, SCARB2, REPS1, ACSL3, ATP2B4, MEIS2, PAAF1, ACSS3, RC3H2, CAMK2B, ELMO1, TXNIP, LSAMP, RGMA, SCD, STPG2, TRIM2, CAMKMT, SLMAP, FDFT1, FTL, RNF19A, GFAP, ID2, SHROOM3, FHIT, DTNB, TUBA1A, PPP1R9A, APBA2, MYO10, C8orf34, PARD3B, UBE2D3, HYCC2, PLEKHB2, RPL34, HPSE2, EEPD1, ADRA1A, TBC1D1, DHDDS, GNA12, NAV1, SLC30A9, WNK2, STAT5B, ADD3, EHBP1, CCDC30, RNF170, HES1, MALRD1, RBFOX2, TLE1, MBNL1, AMBRA1, SRSF4, NBPF9, WLS, EGFR, PPP6R3, BCAS3, ROBO2, CHST11, TBC1D5, UNC80, MGAT5, NALCN, LGI1, NFASC, SGCD, GPHN, OGDH, FGFR3, AHI1, PARN, PPP2R5C, ANKFY1, GBF1, RFX2, HERC4, TPT1, DNM2, PRDX6, LPP, SLC1A3, EYA2, TRAPPC9, TMEM135, FAM135B, TTLL3, SLC39A12, DRC11, DNAJB1, BBS9, EZR, SLC2A3, ZNF106, FNBP4, PRMT2, ITCH, RPS11, APP, PTPRT, WDFY2, EFR3B, SLC39A11, TTLL7, BRAF, CACHD1, PLCB4, FGF2, KDM5B, RBM26, MGAT4C, R3HDM1, ZNF451, BTBD7, ZBTB35, CALM2, NBEAL1, GPRC5B, KDM6A, ATE1, HIBCH, TFDP2, RHOT1, NPEPPS, ANGPT1, FEZ1, MAP4K3, DCAKD, LIFR, TTC17, ALDH7A1, ZFYVE16, SIK3, EPC1, CA8, PCDH9, SREBF2, VCAN, ANOS1, ATP5ME, VPS45, ARIH1, ELP4, ACKR3, TJP2, USP32, REV1, PLEKHA6, SUGP2, SORCS2, PRKG1, CPQ, PTPRK, ARHGAP21, OXR1, SCMH1, GTF2H2, CUL3, TNRC6B, FOXN3, SLC24A4, ASAP1, PTPRG, CTNNA3, VEZT, SLC27A1, BTRC, PHF20, ANKDD1A, NME7, FAM228B, RGS12, RAD51B, NTM, AQP4, SORL1, PTPN13, TCF7L2, ID4, MID1, SASH1, LGR4, MACROD2, VPS8, SPTAN1, ZRANB2, AHCYL2, SLC25A18, KLHL32, ASTN2, OSBPL1A, NWD1, NUCKS1, CNOT4, ZNF423, LRRC1, CALM1, OSBPL11, THADA, MOB3B, PDZRN4, CTDSPL, SLC44A1, ANKRD44, ZNF518A, PKIA, MT-ATP6, PHYHIPL, TCF4, ATXN2, ANKS1B, MTCH2, AGO4, EIF3M, ZNF454, DPP10, CACNA2D1, VWA8, MSL1, BCL2L13, GPC5, DOCK3, TF, NLGN1, OGFRL1, SPTBN1, BCL2, LDLRAD4, APBB2, ESRRG, HERC2, MAP4K5, LONP2, TTC28, NALF1, LRRTM4, PER3, TAF15, FOS, CPEB3, DOCK10, MAST4, C2orf72, GNB5, SRGAP1, DGKB, ANK2, C1orf21, MAGI2, RPLP1, ANTXR1, MAML2, GLI3, FUT9, LRBA, HYDIN, SON, NR3C2, BBX, SLC1A2, DENND5B, TOX, PHLPP1, S100B, MED13L, PLCB1, FMNL2, PRKAR2A, DYNC2H1, CTNND2, TTLL5, WDR70, PTPN4, PCDH11X, EFEMP1, PRPF8, SPON1, ZEB2, PTBP2, SLC7A11, TPD52L1, ZNF438, SEC31A, PCDH17, CHN1, ARHGAP31, NFIX, CEP85L, MOB1B, MYO6, CASK, SPATA13, GALNT13, ACO2, DST, SUZ12, EFHD1, RPL37A, ACAP2, PTPRA, ATP9B, ZFAND5, TSC22D4, PTPRD, TGFBR3, STK33, HINFP, COP1, CEP83, KCNJ3, TCF12, TDRD3, NCAM2, RPS27, RGS7, MAPK8, FIGN, DAAM2, SPATA6, RERE, SORT1, LRIG1, CEP126, STAU2, MAP3K5, TRPM3, DCLK1, ENTREP1, CUX1, NBPF11, MAGI1, CALN1, SRGAP3, NUMB, FAM171A1, PDZRN3, EPS15, PIBF1, NRXN1, SLC24A2, XPR1, PDE4DIP, AASS, ST3GAL3, RORA, ADGRB3, SCFD1, RPL13, GOLM2, KLF12, SFPQ, ZRANB3, SSH2, DIP2B, GRID2, NCAN, PTEN, RUFY1, SLCO3A1, ATM, RICTOR, ADAMTSL3, KDM2B, RBM6, PRRX1, SNX32, ZHX2, PPM1L, SPATS2, DHRSX, DLC1, NAV3, BMPR2, SGIP1, ASB3, PAX6, KIAA1958, GPM6A, ZFYVE9, TMBIM6, PSD2, CD63, SOX5, PHF14, MBD5, FBXL7, DCLK2, CYP46A1, IFITM3, RPLP2, TIA1, RPS6KA2, LMNTD1, HERC1, ITGA6, CNNM2, ARID4B, CREBBP, ARAP2, TESK2, ICA1L, SOX6, SDCCAG8, GALNT10, FRYL, MAP3K2, MEF2A, BCKDHB, KMT5C, ST6GALNAC3, STX8, MICU1, AHNAK, FAM193A, DPYD, AKAP9, POLR2F, ZFHX3, CRB1, AKT3, VDAC3, GINS3, SMYD3, SYNPO2, FAM120B, DGLUCY, NAIP, QKI, MTG2, ADGRA3, UBE2R2, ATP1B2, NTRK2, PEBP1, DAPK1, EPS15L1, DMXL1, MYBPC1, CADM2, RGS6, OTUD7B, SERPINI2, KIAA1328, RSF1, PTK2, MLLT10, GATAD1, FGD4, GJA1, SLC24A3, ADGRV1, TMEM192, BAALC, LUC7L3, EYA1, EFNA5, AGBL4, ARIH2, MYCBP2, IL1RAPL1, PLP1, HACD3, SUGCT, LIMCH1, LRRC3B, NPL, DENND2A, ANKAR, PHACTR1, PTPRM, PRXL2A, MED13, DLGAP1, LMBRD1, ARHGAP32, DENND4A, ARHGAP12, NNT, MYRIP, KLHL20, GPC6, ARID2, TNC, PDE8A, SPARCL1, WDFY3, CSRNP3, TMEM87A, EXOC7, GNAO1, CBFA2T2, CACNA2D3, CAMK2G, FOXO1, PIP4K2A, MAPK10, PLPP1, PLEC, HELZ, SCAF11, CHD6, COPA, RTN3, RPL10, DENND4C, DNM1L, CACNB4, H3-3B, DPH6, UBQLN1, NSMCE2, CAMK1D, CTBP2, SCD5, NKAIN3, DENND1A, RFTN2, TSHZ2, AGO3, APLP1, PHACTR3, ANKRD17, CNTN1, PREX2, STARD13, SYT17, MED12L, UBE2K, ZNF280D, PAMR1, PTMA, DDAH1, PLXDC2, CAMSAP2, NRXN3, DMD, IL17D, PMP22, DOCK7, PIK3C2A, ID3, JARID2, FLRT2, SFXN5, CPEB4, TOB2, JAKMIP2, EMID1, GRAMD2B, HSCB, MFSD11, LAMP2, KMT2A, TAB2, FBXL20, ZNF652, MAP2, DSCAML1, ZDHHC17, PSD3, SYNE1, FAF1, KLHL23, RPL13A, AIG1, GABRB1, MTDH, LAMA1, GSN, WDR49, ELF1, TEAD1, RUFY3, NBR1, BPTF, FRMD4A, ARHGAP5, NAIF1, TERF2IP, TLK1, NKTR, ITGB4, ULK4, DOCK5, NCOA2, HNRNPDL, BLTP1, MIGA1, PRTFDC1, ADNP, FTO, HIPK2, TMEM143, CLASP2, SLC4A4, CECR2, MYLK, FER, INPP4B, AP1S2, WDPCP, MT-CO3, PPP1R13L, ACTG1, YWHAZ, CHPT1, ITSN1, GRID1, FADS2, ALCAM, VMP1, ERC1, PLCE1, LARGE1, BMP2K, SIDT1, ASTN1, EPB41L2

Column: 401_2021_2322_MOESM3_ESM.xlsx-Tab_8-Unnamed_6
Caption: Supplementary file3 (XLSX 1109 KB)
Genes (253): SOS1, PATJ, UBE3C, COMMD1, PKIA, RB1, PPARA, NCOR1, CCAR1, SNX14, OTUD7A, CYP4F3, MAGI2, ARHGAP35, ABHD3, CACNB2, NFIB, CDC14A, STXBP5, KAT6B, TJP2, PABPN1, ATP13A4, DNAJC1, LRP1B, ZC3H12C, TMEM144, PBX1, PBRM1, LSAMP, TNS1, ALDH7A1, LMO3, CCDC171, HMBOX1, TRAK1, FCHSD2, ECHDC2, PDE4D, GAREM1, ABI3BP, ABI2, CYFIP2, BCAR3, DENND1A, PIK3CB, RNF19A, ANKRD36, PPM1B, ST6GALNAC3, SLC14A1, CCSER2, PALM, ACSS3, ARL17B, EIF2B3, SGCD, SMIM8, FTO, USP47, PKD2, STAG1, PDZRN4, TNRC6A, KIDINS220, PHC3, HIF3A, THRB, ZNRF3, POGZ, MRTFB, ASB3, PPM1K, LRRC37A3, ANKFY1, PPM1E, NFAT5, KREMEN1, N4BP2L2, IFT88, PKN2, BICC1, SYNPO2, TNRC6B, COL21A1, CARMIL1, RBM6, TACC1, RPS6KA2, ANKRD28, NT5C2, VWA8, GOLIM4, MINDY2, PUM2, GSN, CDH20, BCL2L2-PABPN1, NUBPL, DTNA, ZNF521, PLEKHA5, SOX6, SYTL4, PARD3, GPM6A, WAC, RNF115, MTHFD1L, PIK3C2A, AKT3, TNIK, ADGRV1, NR3C2, APCDD1, AHCYL2, MGAT4C, BTBD9, SLC9A9, ZFAND3, NPL, ATG2A, PDK4, LGI1, LRP4, MAML3, MAPK10, WDR49, KDM2A, PRKN, EFCAB11, ESRRG, ANTXR1, CAB39L, RNF130, WWOX, COL4A5, SFXN1, SPIN1, PPP1R12A, CCND3, KMT2E, MYRIP, NAIP, OPHN1, CTDSPL, ZHX3, WDFY2, SPTAN1, CD38, BMPR1B, ICA1L, EXOC6B, JAKMIP2, SEC23A, ATG10, DRC8, DHFR, SOX9, PPP2R2B, DMD, DYNC2H1, KIAA0930, PLEKHG1, CHL1, NAALADL2, RTN1, ARFGEF2, XPO1, NEMF, CMIP, PRRT2, UNC80, ENTREP3, PTPRD, MTA3, RHOBTB3, CFLAR, KANSL1, ZC2HC1A, ANK2, AFF1, CLASP2, NOTCH2, FRS2, PHF21B, MTMR3, ATF7, TRPM3, FAM107A, PHLPP1, PLCE1, BMP2K, KIAA1217, PHYHD1, RHOT1, CSNK1A1, CDK13, TMCC1, ZMAT1, ATXN1, TBL1X, SENP5, PDS5A, FOXO3, GRAMD2B, CRADD, MAST4, HSD17B12, KCTD1, PHF21A, STK33, XRN1, NIPSNAP2, MAP7, UTY, USP54, CHCHD3, IMMP2L, SLC4A4, PPP1R12B, INVS, FOXP1, SLC35G2, SIK3, NEK1, ZMYND8, ACACB, PKD1L2, PARD3B, R3HDM2, DRC11, RORA, CELF1, SGMS1, NF1, STRADA, NBEA, SPG11, ZNF609, GPHN, CHPT1, LRRC4C, TRPS1, ARHGEF12, LGR4, UBR1, CDH4, DIPK1A, PCM1, KIAA1671, RFTN2, CHN1

Column: 401_2021_2322_MOESM3_ESM.xlsx-Tab_8-Unnamed_12
Caption: Supplementary file3 (XLSX 1109 KB)
Genes (733): BMPR1A, CD63, COG5, CYB5B, CORO2B, SPAG16, MLLT6, SPRED2, WWC1, AAK1, LRP10, CPNE8, NAV2, PIGH, GFPT2, LTBP1, SIPA1L3, UBE2D3, ZNF207, IFITM3, SPECC1, ERCC1, SOD2, AGT, ACACB, CLU, TMBIM1, VCL, SLC35E2B, ABHD3, CNTNAP3B, DEPDC4, ZFP36L2, HOOK3, ABL2, XYLT1, TMTC2, CTTN, AKAP13, CSNK1A1, MAP3K14, PIGL, CSNK2A1, MTG2, RGL3, OSMR, TMTC1, CAPNS1, DENND2B, TPST1, PALLD, DOK5, PGAP1, CABIN1, PXDN, CALD1, CADPS2, JUNB, CD44, DNER, FADS3, PGAM2, CCAR1, SETD5, SMARCC1, TULP4, FGFR1, NMT2, VMP1, YIF1B, PKD1, OR52I1, KDM2A, FTH1, PIRT, FKBP5, HILPDA, PITPNA, GYS1, ZFYVE28, PDLIM5, APBA2, ZBTB7C, EPHB1, FBXO42, UBA2, TAPBP, RNF24, REV3L, WNK1, TNC, CARHSP1, YY1AP1, LRIG1, IRAG1, SLC1A2, TCF7L1, UBE2G2, ALPK1, ECI1, NEO1, OS9, PACS1, MAGT1, NTN1, AQP1, ARID1B, BRAF, OLFM2, ARHGEF3, RAB31, GALNT10, DPP10, IGFBP5, WDR19, RPLP2, DDR1, CST3, TCF7L2, ZNF114, GNAS, ZBTB16, SND1, CERT1, IFT172, ARL15, ATG7, STK38, ZNRF3, ZNF532, BCL6, PSD3, SMC5, GYG2, GLUL, MACF1, MAPK4, TTC7B, EFR3B, NLRP12, PTPRZ1, FBXO16, ACTN2, MPRIP, SAFB2, GRK4, IDO1, DAAM1, MRTFB, NRG1, ELMOD3, TGFB2, UBR1, SLC27A1, TFRC, PTGDS, UBE2E1, MARK4, EEF1A1, HDAC7, GTF2I, LDLRAD4, TMEM38A, CECR2, C3, VGLL4, MT-ND4, RNF216, CHST11, EXD3, RAB6A, NSD1, MRTFA, GADD45A, TAX1BP1, DPF3, SPAG9, NDFIP1, RPS28, GRIN2C, GFAP, RGMA, MT1X, INTS6, PNISR, PRDM16, FOSL2, KLHL24, WASF2, NIPBL, CDKL1, PTRH1, CUX1, VEGFA, SH3PXD2A, C1orf21, POFUT4, FBXO11, BCL2L13, ZSWIM5, BCL2L2-PABPN1, ESYT2, CLIP1, SORCS2, CNN3, SMS, LPIN1, GBE1, LRRFIP1, WDR82, MAPT, MAP3K20, ADGRE2, HSPB1, TMEM87A, C11orf96, TAOK1, CAMTA1, PTGES3, NEDD4L, CCT3, CANX, PLCD1, GSPT1, GPBP1L1, THBS2, ELOC, FNDC3B, CADM1, XPO1, PRICKLE2, H3-3B, DHRS3, EMCN, APOE, SMURF1, STK39, NUDT3, MED27, IRS2, DPYSL2, TIAM2, ITGA7, KALRN, ATP1B2, GTF2IRD1, LAMC1, HERC3, C1orf198, PDE4B, RAPGEF1, MT-ND1, CCDC142, GPBP1, SLC39A14, ASH1L, IQCJ-SCHIP1, ALDH1L1, CRISPLD1, PDE4D, AFG2B, FBXO32, APLNR, PKNOX2, GALNT18, GSK3B, USP54, SMAD9, P4HA1, ERBIN, GRIP1, LDHA, RNF114, SEC62, TPT1, ENO2, PPFIA1, RHOB, IFIT3, SPOCK1, SGMS1, DDX17, RASAL2, SLC25A26, ENO1, NSD3, PLOD2, DPYD, DGKG, DCAF5, ADAMTS6, RILPL1, NCOA6, ADCY8, KIF26B, ARHGAP21, TRIO, CMIP, HLA-E, SFXN1, BIRC6, DNAJC7, RPL10, HELZ, SDC4, NXN, TUBD1, SERPINA3, MLC1, YARS1, VPS53, TOP1, CA12, CTSB, PDXK, HIPK2, PSAP, LDLR, PDE8B, SNED1, SLAMF6, WWTR1, ATXN7L1, TSC22D2, ST8SIA1, STARD9, ZNFX1, UST, ADAM12, APC2, MYO9B, ST6GAL1, TSLIG1, RAB3GAP2, MAP4K4, MARK3, DKK3, SLC9D1, MAN1C1, MYO9A, AIMP1, ASPH, NPAS2, RAB7A, PGK1, NCAN, BOC, UBC, RPL37A, DIS3L, GNG12, PAFAH1B1, LARP1, ANKRD11, PPP1R3C, SMARCC2, ATP6V1C2, DENND5A, NFKBIA, CDHR3, ITGAV, NPIPB5, MYH14, LRP1, ETV6, CUL4A, AEBP1, TPM4, YPEL2, WAC, DNAJB1, CD81, UGCG, EMP1, COLEC12, SERPINE2, RBPJ, STAT3, DDIT4, GPI, MPC1, PMP2, RNF19B, ATP6V0A1, PITPNC1, HDAC4, SPPL3, FAM107A, IGFBP7, RGS20, FOXJ3, TBC1D32, IFT22, IRF2BP2, IST1, SORBS1, VPS13D, BAZ1A, RALGDS, KANSL1L, CAPZB, UBA6, JAK3, RHOQ, CADPS, AVL9, FOS, MT3, NCOR1, MAPRE2, HES1, HNRNPU, DBI, OSBPL9, SYNE2, GALNT13, PRKCA, ARMC9, HIF1A, PALS1, SIAH1, MT2A, DTNA, CACNB2, RNF157, CDC14B, MYO1E, ADGRG1, SPTBN4, NTRK3, CNTNAP3, CTSD, WDR73, FER1L6, LUC7L3, ARID5B, FGF1, ANGPTL4, MT1E, TMC7, AQP4, PPP2CB, RB1, ACTG1, CHI3L1, PTP4A2, TTC3, LPP, PFKP, TSPAN3, MAP4, LIMS1, ANKRD12, TIAM1, RNASEL, LSM14A, TSC22D1, PRKAG2, ITPKB, HNRNPDL, MKNK1, GPC6, SNX6, MAP2K1, SMG1, RNF149, TEX2, CACNA1A, USP32, ISG20L2, RANBP9, F3, BACH2, ARHGEF26, ALKBH5, ALDH2, EFCAB3, DDX5, PRKAR2A, GPR158, TRIM9, SLF2, SPART, HMGB1, ARFGEF3, GLIS3, BIK, YAP1, ENDOD1, SRGAP1, ZZEF1, RAB11FIP3, RTN4, UBASH3B, KAZN, FTL, ATP9A, ZNF345, PITPNM2, NRCAM, ATP2B4, MAP1B, DPYSL3, MYLK, BAALC, SPARCL1, PFKFB3, GAPDH, CAPZA2, RFX4, CDH12, XRCC5, LAMA1, GNA12, CLEC16A, ACTN1, ZCCHC7, RIOK3, SLC60A2, TNKS, RAB1A, GAREM1, PTTG1IP, CLIC4, PDK4, DIP2A, INTS10, DENND2A, IFITM1, MGST1, DAP3, PTPN2, DDR2, PPP3CA, FYN, ABCD4, INSR, PHIP, HSPB8, GALNT15, LARGE1, RAB10, CIT, ITSN2, YEATS2, AHCYL1, CRYAB, FADS2, CEBPD, AGAP1, DENND4A, KIAA0232, TACC2, ARID4B, ENAH, GLG1, PKM, HES2, FOXO3, RASGEF1B, HSPA9, DLG5, NCKAP1, RB1CC1, CNTNAP2, GNA14, DGKD, GPT2, AP1G1, ITGAL, NUFIP2, EIF3B, SPIRE1, NUDT5, CNTN5, PDK1, UBAP2, KANK2, SERINC5, PDS5A, SLC7A5, GNB1, LHFPL6, GNG7, TUBA1A, ABCA3, ACTB, PRKCE, NAPB, CD99, PDK3, TIPARP, CACNA1C, MAOB, KDM4C, GALNT2, BICD1, FBXL20, SQSTM1, RASD1, ACSBG1, KCNA7, SFMBT2, NAMPT, DARS1, CAPN2, BACE2, MGST3, ABCA1, SMG6, ZFR, MYO3B, ERC2, BCAT2, NIBAN1, HADHB, C2CD2, PIP5K1A, SLC1A3, BAG3, HRH1, RNPS1, FNDC3A, RGS22, MT-ND3, NMU, NAP1L1, HK1, CAPSL, TANGO6, ROCK2, ARHGEF10, ABCC3, FERMT2, KDM4B, RHEB, SH3PXD2B, MATN2, RETREG1, PAM, CAST, FHAD1, ASAP1, STK40, ITPR2, ZNF292, ATP1A1, ATP5ME, ZNF3, TMED10, ABR, ANAPC16, ADCY9, WSB1, ELL2, BRCA1, ATXN1, FAM20C, CCDC40, EYS, MT-ATP6, AOPEP, ATG4B, SCD5, CNDP2, PCSK5, OGA, PSEN1, SAMD4A, GEM, DPY19L3, ETFB, ARHGEF12, MT-ND2, RBFOX1, BAIAP2, CBX1, AFF4, RIN2, GBP2, RAF1, MDGA2, COL27A1, FAM53C, EIF4A1, SARAF, S100A10, BTAF1, SLC38A1, RHOBTB3, RIMS2, ANO6, PPP1R3E, NMT1, CCDC148, PCCA, TRPM7, MSL1, CREB3L2, HSPA5, SLC7A2, DIP2C, IGF1R, RAB3GAP1, DIAPH2, PCCB, CDH18, MYOF, PIP4K2A, ARHGEF10L, ABCC1, VIM, HNRNPA2B1, ZFAND5, UBE2H, GAB2, CAMK2D, CEP170, LYST, SORCS1, SLC25A37, ABL1, ADM, SNX3, MAP3K13, DOCK10, SEC24B, KCNMA1, POC1B, FARP2, ECE1, ELF2, RLF

Column: 401_2021_2322_MOESM3_ESM.xlsx-Tab_9-Tab_9_Subset_oligodendrocyte_precursor_cell_marker_genes
Caption: Supplementary file3 (XLSX 1109 KB)
Genes (652): WDFY2, GSTK1, SYT17, PXK, TNS3, DLGAP1, DHRSX, DPH6, UNC5C, PRUNE2, ARB2A, NAPEPLD, RFX3, USP32, ASIC2, PPP6R2, PPP2R2B, HDAC4, MINDY2, RAB6A, XRN1, ZFYVE9, SRPK2, EVI5L, APBA2, MACF1, ITGAL, ZBTB16, CNOT4, GLG1, AK9, CHST9, RPRD2, ZNF280D, FBXL20, GNG7, HELZ, UBE2D2, AGAP1, TNRC6B, ISG20L2, CPEB3, DGKG, PARD3B, UBR5, NLGN1, USP54, STAT3, PSEN1, PBRM1, AP1S3, CAMK2D, VPS35L, KDM2B, SORCS1, FRMD5, ATXN2, PIP4K2A, UBR2, SMYD3, ATP9A, AAK1, BTBD9, VPS53, RPS6KA2, CDH4, BCAS1, UBE4B, DSCAM, PDZD2, PHACTR3, OGDH, ANGEL1, CRB1, SPATS2, FAM184B, KALRN, TJP1, CCAR1, SIK3, C2CD3, TRPM7, CNTNAP5, PIBF1, RPL7L1, WWOX, GIGYF2, UPF3A, MAP4, NCOR1, DAP3, EIF4G3, NALF1, PLXDC2, PHC3, GNB5, TFDP2, FNBP1, SYNE1, RICTOR, ERC2, CARF, NAV2, BMPR2, SPOCK3, SASH1, CSMD2, FAM222B, KIF2A, SHROOM4, EIF3B, HERC1, RAF1, TMEFF2, NEMF, CDK6, CCSER1, PIGL, CSNK1A1, PRPF8, GSN, MNAT1, PKP4, R3HDM2, PRKN, NR3C2, EPB41L2, PAN3, ENAH, MACROD2, DENND2B, FOXP1, PTBP2, RABGAP1L, N4BP2L2, PCDH11X, FRMD4B, AKAP10, UBE3C, CLIC4, USP25, NMNAT2, PHLPP1, SENP6, FAM120B, ZEB2, HERC4, MEIS2, YEATS2, MAP4K3, LRRC7, PTPRK, IL1RAPL1, SSH2, LRP1B, BIRC6, CREBBP, SPIDR, CNP, FKBP5, LCORL, PLCL1, CADPS, RNF157, ST18, FAM53C, OTUD7A, KMT2A, SH3D19, FBXL17, DCAF10, SNAP91, ZNF532, FHIT, SUMF1, SAMD4A, DAB1, LPP, SLF2, CAMTA1, HYDIN, MBP, HECW2, GRID2, ACAP3, BPTF, PTPRD, JAKMIP2, TP53, FOXO3, DMXL1, LHFPL6, PDE4B, KIAA1217, RBBP5, BACH2, SGK3, MED13L, AFF4, RBFOX1, AKT3, FMNL2, FNDC3A, STAG1, EXD3, LRRC4C, NELL1, CBFB, CAMSAP2, SH3KBP1, GTF2I, ANKRD44, ARID4B, APBB2, BRAF, ATP9B, DIP2C, CACNB4, ANK3, TANGO6, ADARB2, MTDH, CRYZL1, ORAI2, SCD, FARS2, ATG7, RNF130, FAF1, PTPRO, PPP2R3C, TTC3, MARK1, LRCH3, FNBP4, GATAD2B, PRKCA, GPHN, MAGI1, KAT2B, SPAG16, R3HDM1, WDR70, DNAJC1, DOCK1, CACNA1A, AGO3, INVS, MARK3, TAOK3, PCSK5, APLP1, NXPH1, MYO6, RIN2, ANK2, TBC1D5, ATM, SGK1, RABEP1, ELF2, EPHB1, ARL15, TACC2, KIF13A, L3MBTL4, ICA1L, GRIK2, SCAPER, CEP83, TF, EML2, CHST11, FAM168A, NFASC, EYS, ARID1B, RALGAPA1, SGIP1, PHF20, NPAS3, WSB1, DPYD, CLIP1, AOPEP, LSAMP, SRGAP3, TSPAN5, AFF1, CDC14B, KAZN, AKAP12, CSTPP1, COL11A1, KIAA1328, AKAP9, SLC24A2, UBE2R2, PTPRT, EEA1, WDPCP, PLCB4, TTLL5, DLG2, IGF1R, XYLT1, DOCK3, DENND4A, CTNNA2, APBA1, MYO9A, GPC6, PPM1E, NTN1, TOM1L2, NFATC3, NFAT5, DGKI, CACNA1D, EXOC6, ARHGEF3, RIMS1, LARGE1, NCAM2, FBXL2, ACACA, NCOA2, OTUD7B, BICD1, MTA3, FUT8, ELMOD1, TMEM165, FA2H, RIOK3, DTNA, RAD51B, CTNND2, DENND1A, CACNA2D1, DMD, NPEPPS, ACTN4, ERBIN, SNX22, SGCD, ZNF791, PTK2, SDK1, PER3, SCAF11, SRGAP1, GRIK1, BAZ2B, HS6ST3, GBF1, MON2, TMEM132D, GPATCH8, SPPL3, MYO9B, ENOX1, AIG1, NAALADL2, TMEM108, CALN1, TNIK, GRIK4, SLC25A26, DLGAP4, ADGRB3, DOCK4, SREBF2, CTTNBP2, PTPRG, MPPED2, IMMP2L, PPP1R13L, PDZRN4, ACOT9, STX8, STAU2, ENTREP3, ANO4, GSG1L, DDX10, RXRA, TRA2A, KCNIP1, MBNL2, ARHGEF4, ADAMTS17, ZMYND8, CAMK2G, DLC1, MZT2A, MSI2, RNF220, NBAS, DENND5B, FBXL7, CBR4, ARIH1, SNX1, CACNB2, EP300, DTNB, FARP2, HOOK3, CHD2, ESYT2, KMT2E, EXOC4, SMARCC1, ZSWIM5, DYM, NOS1, MAP3K13, STXBP5L, EMSY, SEC23A, LHFPL3, CDC42BPA, ZFAND3, GRIN2B, MAP2K5, MCF2L2, CDKAL1, SLC12A2, FER, TIAM1, SOS2, EVL, SPAG9, GOLM2, ITCH, AUTS2, KANSL1, CDH13, WWP2, PLEKHA5, TMTC2, LRBA, HES2, CNTNAP2, ERBB3, FDFT1, PAFAH1B1, SETD5, COMMD1, ADK, DISC1, SOS1, HDAC8, ALDH7A1, NFIC, KCNMA1, ELOC, ADCY9, PTGDS, RBM6, FOXN3, CDK13, TMEM163, DOCK9, NBEA, ARHGEF7, PCCA, PKD2, RAB3IP, PDS5A, PLP1, FCHSD2, KDM2A, SPTLC2, UTY, TAF15, SETD2, UBR7, PHACTR1, TTLL7, NT5C2, DENND2A, SLC24A3, POGZ, NOL4, CHD6, FGFR1, DOCK5, FARP1, FRMD4A, BCAS3, PRICKLE1, RERE, NSD1, C8orf34, NTM, MIGA1, HDAC9, SCMH1, MAP3K5, PPARA, PKN2, VPS13B, MTMR3, HIF3A, STAT5B, NKAIN2, NCOA1, CSMD3, ARID2, TMEM192, PHLDB1, RORA, CELF1, CTNNA3, TRIM2, SPECC1, ADNP, VTI1A, MAST4, CYFIP2, KLF12, SDCCAG8, BICRAL, CNTN4, DLG1, GOLGA4, SNX29, DPYSL5, KIF1B, DNAJC7, PARD3, SPTBN1, AKAP6, ARHGAP21, MDGA2, JAZF1, TCF7L2, PTPRJ, NRXN3, KIF26B, ANKS1B, CERS4, PATJ, NSMCE2, NRG3, XKR6, PLEKHA6, ZHX3, FYN, POU2F1, MYCBP2, CDK19, SUPT3H, TRIO, SLC39A11, SLC60A2, ATP11B, ITFG1, ERC1, CNNM2, SECISBP2L, ARHGEF10, OPCML, FLRT2, TRAPPC9, CAMK1D, SBF2, ROBO1, SIPA1L3, KCNIP4, ELMO1, PDE8A, DIAPH2, PICALM, AMZ1, AGBL4, UBE2E2, TUT4, DPP10, NEBL, UBR1, KMT5C, HIP1, GAD1, MAGI2, PPP6R3, PITPNC1, DIP2B, MICU1, CUX1, AGPAT4, OXR1, CLIP2, STK32A, RBMS3, NUDT3, DGKB, SOX6, ZNF638, PHF21A, SPTBN4, UGGT2, NCKAP5, SORBS1, TBL1X, SEC31A, ATE1, PPP1R12B, CCDC142, MLLT3, ATXN1, RIMS2, ASH1L, DCLK2, EHBP1, CECR2, TTC28, CHD7, CAMKMT, KLHL32, RSRP1, MRTFA, POLR2F, EXT1, MAML2, OPHN1, BCL2L2-PABPN1, ABR, MAPK10, TUBD1, RGS7, ASAP1, CACNA1C, UVRAG, LDLRAD4, FBLIM1, MLLT10, GRID1, PLEKHH2, ASTN2, RAB11FIP3, PELI1, PHACTR4, SPG11, DSCAML1, ZNF106, MARK4, DOCK10, NF1, PTPRM

Column: 401_2021_2322_MOESM3_ESM.xlsx-Tab_9-Unnamed_6
Caption: Supplementary file3 (XLSX 1109 KB)
Genes (732): HNRNPA1, RPS4X, PPP2R5E, SPRED1, HSPB1, PDIA6, TMEM245, CELF2, ARAP2, UFL1, EGFR, GABRB1, MSMO1, CD82, MMP16, RPS2, RPS3A, TTYH1, GALNT13, SPART, HMGB1, MPZL1, INTS10, PTN, FERMT1, LUC7L3, SRGAP2B, PPIA, CCNY, EMC10, MKLN1, OLFM1, SOX4, KCNH8, GLCCI1, TMBIM6, GPM6A, RPS12, B3GAT2, GOLM1, SLAIN1, RPL28, DDX17, MPRIP, CD81, PTOV1, TIAM2, HSD17B12, RPL15, LIFR, IDH1, RPS6, SC5D, REEP3, PDE1C, BCL6, MATN2, PLPP3, RAB10, GNPTAB, SLC44A5, CRADD, TIMP3, SLITRK1, PGRMC1, LRRN3, SDC3, RPL37A, GNAS, RNF24, ADD3, LIMA1, PHIP, NLGN2, ALCAM, TSC22D4, RTN3, LRATD1, NSG2, PKM, PLPPR1, NUCKS1, MARCKSL1, KHDRBS3, GRIA2, COLGALT2, RPL17, ZFPM2, LINGO1, NIPBL, CEP350, SELENOP, CALM1, VEGFA, HLA-C, ATP2B4, SPARC, DDAH1, RPRD1A, JUND, SAMHD1, PHLDA1, ADAM22, ZRANB2, SCN2A, PTPRZ1, GRIA4, LRRTM3, MRFAP1, CCSER2, CREB5, SEMA4B, CKB, SSR1, CXXC5, CSNK1E, MT3, SNX6, GDI1, CIRBP, ARL6IP1, SPARCL1, NOTCH2, ACTB, TIMP2, MCTP1, RPL36A, ABAT, CHCHD3, DUSP6, CLU, RPL32, KCNAB1, ABHD2, DHFR, ARPP21, PHYHIPL, EPN2, SORT1, LRP4, WDFY3, NRXN2, CD9, COPA, EID1, MT-ATP6, ITGA8, FGF12, RFTN2, PMP22, NT5E, SON, TTC17, CLIP3, LAMP2, ASB3, NACA, RPS11, CDH18, RAPGEF4, PTEN, RHOB, ATRX, FAM13A, FAIM2, MSRA, ATP2B1, MYO10, TRPM3, GPSM2, APLP2, NLGN3, CRISPLD2, ELOVL5, ZNF827, RAP2A, DDR1, KDM5B, POU6F2, PURA, SKP1, QTMAN, PBX1, ATP6AP2, RPL18, SATB1, AHCYL1, MBD5, H3-3A, HNRNPK, SLC38A2, UBE2D3, FAM110B, EPM2AIP1, RNF150, REV3L, GPM6B, EIF2AK2, ALDOC, ZBTB44, MEGF11, LMBRD1, CDK14, ZNF148, MXRA7, NTRK3, MYO5A, ATP1A2, BASP1, RPS9, SEMA5A, ZBTB35, IL1RAP, RNF144A, FGF14, NSD3, PDGFRA, KAT6A, GPRC5B, MTSS1, TMEM106B, ITM2A, VAMP2, CPEB4, NBEAL1, RPS7, ABI2, CALR, ST6GAL2, RPL3, OMG, KPNB1, ATP6V0E2, SMARCA2, PCDH17, DOK6, BMERB1, PRKACB, CDC27, EIF4A2, ELAVL4, SOX2, RPL11, EMILIN3, ATP1B2, TM9SF3, POU3F3, CCT3, PSD3, PDE4DIP, MTSS2, RTN4, SOX10, VCAN, PLAT, TNRC6A, SLC1A2, ARFGEF3, SCD5, BRINP1, NHSL2, IGSF21, ADAR, TSC22D1, SLC6A1, RPS19, OLIG1, TUBA1A, NDFIP1, MT2A, RPL21, NALCN, RUFY3, NLGN4X, SELENOT, ITGB8, RPSA, ZEB1, GRAMD2B, SERPINE2, ABCD3, RAB2A, BCAN, RPL31, PEX5L, CACNG4, PTMA, MAT2A, GPR155, DAG1, HIP1R, WSCD1, SLC23A2, HNRNPA2B1, TACC1, RNF13, SYT14, ARL6IP5, RPS25, UBL3, CFL1, MT-CO1, CSMD1, MT-ND2, BCHE, DDX5, PCDH15, JMJD1C, IL6ST, TMCC1, GABRB3, FABP7, TSPAN7, ATP8A1, IFI6, MT-CYB, SYNRG, MAP3K1, TAFA2, GPR17, KCTD16, ERGIC1, PPT1, TEK, SYT11, KCND2, PPM1K, MPDZ, BGN, SLC1A3, TMEM59, CRTAC1, CNN3, SPOCK1, EEF1A1, RPS27A, DLL3, PDIA3, PEBP1, SMAP1, RPS3, APC, CCNI, PJA2, MARCKS, HNRNPDL, CA10, ACTG1, KLHL24, SLC8A1, TYRO3, FRYL, ATP8A2, PALLD, SEZ6L, MXI1, RAMP1, MT-ND4, YWHAZ, STMN1, MEGF9, KTN1, PPP3CA, SCG3, CST3, WIPF1, LDHB, RCAN2, SIPA1L1, RPS18, ASTN1, RPL30, UNC80, AMBRA1, RTN1, VAPA, CLSTN1, MT1E, TMEM87A, RPS10, LRRN1, ATCAY, DBI, ZFP36L1, NOVA1, PCYOX1, PSAP, RPS17, WAC, RPL10, GAPDH, CHCHD2, S100B, RPL38, PLPPR5, ACSL3, RPL7A, NRDC, KDM4C, RTKN, RDH11, RPL19, B2M, ASCL1, CLTC, MGLL, CSPG5, RPL27A, HNRNPU, RPL36, MAPRE2, NECTIN3, SCRG1, DNER, OLFM2, SORL1, GNAI2, C10orf90, PPFIBP1, DPYSL2, FOXJ3, GRM5, APCDD1, TXNIP, CD59, STMN4, KIAA1958, RPL23A, PDGFC, XKR4, SCARB2, NCAM1, PABPN1, TNK2, MAMDC2, RHOBTB3, MFF, RBPJ, NPC1, MAP2, KMT2C, CCDC88A, RPL24, PDE8B, SLC35F1, BMP7, PPFIA2, MAGED1, ZMAT3, TCF12, SERINC1, GABRA3, LRRC8D, NR3C1, RAC1, ADGRG1, PCBP1, ZCCHC24, RBM26, EDIL3, FADS2, PRNP, PAG1, OCIAD1, HSP90AA1, XPO1, MORF4L1, HSP90AB1, HLA-B, RPL5, RPS27, ENO1, TNKS, GSPT1, HACD3, PPP2CA, RPS20, CNTN1, HP1BP3, HEPACAM, NTNG1, SGCB, BLTP1, CERS6, TNPO1, CTSD, RPL4, RPS23, LUZP2, LMO3, RBBP6, SLC2A13, PSMC2, KLHL20, CSRNP3, MT-ND1, BRINP3, DAPK1, ARID1A, CDH19, ARHGAP12, PEA15, FTO, SLC9A9, NRXN1, CDH10, SCG5, COL6A1, RPL35, CXADR, RPS24, PIK3C2A, ETV1, GUCY1A2, ASPH, PRXL2A, PLLP, SLC38A1, GLRB, RSF1, ATP2C1, PID1, RPL35A, NAV1, IDI1, USP11, PMP2, HSP90B1, CANX, ATP2A2, VPS13C, FTL, WDR7, RPL23, CLCN3, GNA12, PUM2, RPLP2, APP, FADS1, CCDC50, RPL8, YWHAQ, BNIP3L, RPL41, AFAP1, PRKD1, TOX, PRCP, RPS16, SEMA6A, SLITRK2, PCDH9, ITGAV, NFIB, NRCAM, SHC3, TSPAN3, ZNF462, SFPQ, TAX1BP1, TERF2IP, RPS14, SRSF5, SARAF, LRRK2, DSEL, LONP2, CALM2, FTH1, PPP1R9A, PTPRE, SNTG1, CDH2, HSPA5, RUNX1T1, NTRK2, SOX5, BAMBI, CALCRL, SEC62, TUBB2B, OGA, SCG2, NEGR1, KANSL1L, TPT1, CPE, UBB, HSPA1A, RPS26, DYNLL1, TRPS1, HSPA8, THY1, TBL1XR1, RPL26, MBOAT2, ESRRG, SEMA3E, PIK3R1, TERF1, PTPRA, FZD3, KIDINS220, PPP1R12A, RPL34, RPS28, UBXN4, ST8SIA1, HMGCS1, ATP1A1, MDM4, C1QL1, SORBS2, FXYD6, BBX, RPS8, MYT1, RAB7A, LAMA4, LAMP1, SCN3A, ETV5, RPL13, NAP1L1, ZFR, BTG1, YWHAE, RGCC, CSPG4, CTSF, SRSF11, EIF1AX, ARMC9, ADGRL3, ANKRD17, ABCA3, PCM1, TM7SF3, OLIG2, NKAIN3, CDH20, DPY19L3, NLGN4Y, CADM4, GPR37L1, SPRED2, CADM1, TMT1A, RPL37, UGT8, LRRC4B, HNRNPA3, MAN1A2, CD47, C1QL2, MT-CO2, NCALD, RAB14, PGAP1, APOD, TIA1, DCC, SSPN, LDLRAD3, SPCS2, RCN2, SMOC1, RAB31, GDI2, PRRX1, FAM171B, YWHAB, GPBP1, CAPN2, MBNL1, SGMS1, SERINC5, TSHZ1, ARHGAP32, PREPL, ASIC1, SOX8, B3GNT7, GATM, MSL1, ASAH1, CHDH, H3-3B, PNISR, LRP1, GNB1, CHL1, DNM3, SULF2, ZNF704, HTRA1, GAB1, CDC50A, LCOR, CADM2, IRS2, ZHX2, TMED10, ARF1, RAB3GAP2, HLA-A, ZBTB20, TRIM9, RPLP0, TLE4, RHOA, KLHL42, PCNX1, ARNT2, OS9, COL20A1, RDX, FAU, NONO, SLC22A17, CD63, SV2A, TNFRSF21, EIF1, LMO4, HNRNPC, RPLP1, GRIA3, CNTN3, RPL13A
